Gene lists read by software from the paper's tables and supplementary files (Rummagene). Names were converted to human gene symbols, whatever the organism studied; row order is not kept.

Genes (8): AGT, DOCK11, GCG, GGT1, GLYAT, MPG, QPCT, SERPINA1
Column: msac187.nxml--Synonymous_Mutant_Codons
Caption: majority of the ccdA single-site synonymous mutants show severe growth defects (fig. 2A and **Table 2**)  Mutational Sensitivities of all Available Synonymous Mutant Codons at Each Residue Position of CcdA Library in Operonic ContextACGGTGGATAGTCTGGCTATTGGGCTTGCGAGGAAGGAGAATCGG

Paper: PMC9555053
